Paper: PMC12055030
Gene lists read by software from the paper's tables and supplementary files (Rummagene). Names were converted to human gene symbols, whatever the organism studied; row order is not kept.

Column: NIHMS2029887-supplement-MMC5.xlsx-Sheet1-Unnamed_0
Genes (54): B3GALNT1 DEGS1 KDSR ST3GAL3 PLD4 SPTLC1 B4GALNT1 B4GALT5 ST6GALNAC1 CERS5 B4GALT1 ST8SIA4 B3GALT5 ST6GALNAC2 ST8SIA6 PLD3 ST8SIA3 CERS4 CERS3 CERS1 CERS2 ST6GALNAC6 B4GALT3 ST6GALNAC5 FUT1 SGMS2 ST6GALNAC4 ST3GAL1 B3GALT2 B4GALNT3 ST3GAL6 B3GALT6 B3GALT4 ST8SIA1 SGMS1 CLN5 UGCG B4GALT7 ST6GALNAC3 B4GALNT2 B3GALT1 B4GALT4 B4GALT6 ST3GAL5 DEGS2 B3GALNT2 ST3GAL4 CERS6 SPTLC2 ST3GAL2 ST8SIA5 B4GALT2 FUT2 ST8SIA2

Column: NIHMS2029887-supplement-6.pdf-4-Unnamed_8
Genes (5): GBA1 GLB1 PSAP GM2A ASAH1

Column: NIHMS2029887-supplement-6.pdf-4-Unnamed_9
Genes (7): DEGS2 SGMS1 KDSR CERS5 SGMS2 DEGS1 CERS6
